Paper: PMC8544893
Gene lists read by software from the paper's tables and supplementary files (Rummagene). Names were converted to human gene symbols, whatever the organism studied; row order is not kept.

Column: msphere.01119-20-st001.xlsx-Table_S1D-Unnamed_1
Genes (6): PRB3, GPANK1, BAG6, C6orf47, MSH5, CLIC1
